Paper: PMC13816569
Gene lists read by software from the paper's tables and supplementary files (Rummagene). Names were converted to human gene symbols, whatever the organism studied; row order is not kept.

Column: NIHMS2219885-supplement-1.pdf-0-Gene
Genes (7): AIF1, CX3CR1, NT5E, P2RY12, SALL1, SPI1, TMEM119
